Paper: PMC4383470
Gene lists read by software from the paper's tables and supplementary files (Rummagene). Names were converted to human gene symbols, whatever the organism studied; row order is not kept.

Column: BMRI2015-538019.nxml--IGFBPs
Caption: are each products of distinct genes and they all have very distinct functional properties. **Table 3**  Consequences of inhibiting IGFBP activity and cancerIGFBP-1IGFBP-2IGFBP-3IGFBP-4IGFBP-5IGFBP-6
Genes (5): IGFBP1, IGFBP3, IGFBP4, IGFBP5, IGFBP6
